Paper: PMC8113443 (part 3 of 3)
Gene lists read by software from the paper's tables and supplementary files (Rummagene). Names were converted to human gene symbols, whatever the organism studied; row order is not kept.

Column: 41467_2021_22695_MOESM3_ESM.xlsx-membersOfModule_13-hsa-let-7g-5p
Caption: Supplementary Data 28-74
Genes (323): ACP5, ADAP2, AIF1, AKIP1, AKTIP, ALDH2, ALOX5AP, AOAH, AP4S1, APBB1IP, APOBEC3C, APOBEC3D, ARHGAP30, ARHGAP9, ARHGDIB, ARL11, ARRB2, ARSB, ATP10D, ATP2A3, ATP8B4, BATF, BEST1, BID, BLVRA, BTK, BTN3A2, C1QA, C1QB, C1QC, C1orf162, C2, C3, C3AR1, C4BPB, C5AR1, C5AR2, CALML4, CARD9, CASP1, CCDC170, CCR1, CD163L1, CD180, CD28, CD300A, CD300C, CD33, CD37, CD4, CD53, CD7, CD84, CD86, CEACAM21, CELF2, CFAP418, CGAS, CHI3L1, CHST15, CIDEB, CMKLR1, CMTM7, CNPY3, COLGALT1, CORO1A, CR1, CRYBB1, CTSC, CTSS, CTSZ, CTTNBP2, CX3CR1, CXCL16, CYBB, CYTH4, DENND1C, DISP1, DOCK2, DOK1, DOK2, DUSP10, DYRK4, EHD4, EMP3, F13A1, FAM177B, FAM20A, FCER1G, FCGBP, FCGR1A, FCGR2A, FCGRT, FGD2, FOLR2, FPR1, FTL, GGTA1, GIMAP5, GIMAP7, GMIP, GNA15, GNG2, GPR137B, GPR84, GPR87, GPSM3, GRIN2C, GYPC, HAVCR2, HCK, HCST, HK3, HLA-A, HLA-E, HPGDS, HVCN1, ICAM1, IFNGR2, IGSF21, IGSF6, IL10, IL10RA, IL12RB2, IL15RA, IL16, IL17RA, IL18, IRAG2, IRF5, ITGAM, ITGB2, ITSN1, JAK3, KCNE3, KCNJ5, KCNMA1, KCNQ1, KCTD1, KIAA0930, KIF21B, KLHL5, LAIR1, LAP3, LAPTM5, LARGE1, LAT2, LCA5, LCP2, LGALS9, LILRB4, LILRB5, LINC02798, LPAR5, LRRC25, LRRC4, LY86, MAFB, MAN2B1, MAP3K5, MBP, MCTP1, ME1, MILR1, MKNK1, MLC1, MOB3C, MPEG1, MR1, MS4A14, MS4A6A, MS4A7, MYO1F, MYO5A, NAIP, NAV3, NCF2, NCF4, NCKAP1L, NFAM1, NFKBIE, NINJ1, NINJ2, NLRC4, NLRP3, NPL, P2RX7, P2RY13, PARP15, PARVG, PAX8, PCED1B, PCK2, PECR, PFKFB2, PGBD5, PGCKA1, PIK3CD, PIK3CG, PIK3R5, PIK3R6, PLA2G15, PLAUR, PLB1, PLCB2, PLD1, PLEK, PLEKHA4, PLEKHO1, PLTP, PLXDC2, POU2F2, PPARG, PPM1M, PPM1N, PPP1R18, PRELID3A, PRKCD, PRR5L, PRSS36, PSTPIP1, PTAFR, PTGS1, PTPN6, PTPRO, PYCARD, PYGL, RAB20, RAB29, RAB32, RAB3IL1, RAB42, RASGRP4, RASSF4, RASSF5, RENBP, RGL1, RGS10, RGS14, RIN2, RIPK3, RNASE1, RNASE6, RNASET2, RPS6KA1, RTN1, RTN4RL1, RUBCNL, RUNX1, SAMHD1, SASH3, SCAMP5, SCN1B, SEC22B, SELPLG, SEMA3D, SERPING1, SIDT1, SIGLEC11, SIGLEC16, SIGLEC7, SIGLEC9, SIRPB2, SLAMF8, SLC15A2, SLC22A3, SLC46A1, SLC46A3, SLC7A7, SLC8A1, SLC9A9, SMOX, SNN, SORD, SPI1, SPTBN5, SRC, ST6GAL1, STAC3, STYXL2, SYK, TBXAS1, TEC, THEMIS2, TIPE2, TLR1, TLR2, TLR4, TLR6, TLR7, TMC8, TMEM121B, TMEM150B, TMEM163, TMEM176A, TMEM176B, TMEM273, TMEM51, TMEM86A, TMSB4X, TMT1B, TNC, TNFRSF11A, TNFRSF1B, TNFSF13, TNFSF8, TRAF1, TREM2, TRPM2, TSPAN33, TYMP, TYROBP, UCP2, VAMP1, VAV1, VOPP1, VSIG4, WAS, WDFY4, WIPF1, ZC3H12D, ZMYND15, ZNF485

Column: 41467_2021_22695_MOESM3_ESM.xlsx-membersOfModule_14-ENSG00000003402
Caption: Supplementary Data 28-74
Genes (280): AASS, ABHD6, ABLIM1, ABLIM3, ACSL1, ACVR1B, ACVRL1, ADCY5, ADGRF5, ADORA3, ADRA1B, AFF2, AFMID, AKAP13, AMOT, AP2B1, APOLD1, ARC, ARHGAP10, ARHGAP24, ARHGAP31, ARHGAP6, ARHGEF7, ARRDC2, ATOH8, ATP10A, AXIN2, BCO2, BMP2, BOK, C2CD4C, C5, CA8, CARD10, CARMIL1, CAVIN2, CCDC141, CCND3, CD163, CD79B, CDKL5, CDKN1C, CERS6, CES3, CHST3, CKB, CLDN11, CLDN5, CLEC14A, CLEC3B, CNN3, CORO2B, CPNE7, CYB5D1, DDIT4, DGKG, DIO3, DLL1, DOC2B, DTNA, EBF1, EBF3, EDNRB, EEPD1, EFNB2, ELFN1, EMP1, EPS8, ETS2, EVA1C, F10, F2R, F2RL3, FAM107A, FAM124A, FCN3, FKBP5, FOXF1, FOXO1, FOXO3, FOXQ1, FUT1, FYN, FZD1, FZD4, GALNT15, GALNT18, GFOD1, GPER1, GPR132, GPX3, GRB10, HECW2, HIP1, HMOX2, HSPA12B, HYAL1, HYAL2, ID1, ID4, IDO2, IFI27, IGFBP4, IGFBP5, IGSF9B, IL18R1, IL2RA, IL33R, IL4R, INMT, IP6K3, IRAK3, ISM1, ITGA10, JADE1, JAG1, JAM3, KCNK3, KCNMB4, KCNS2, KCTD9, KLF11, KLF13, KLF15, KLF2, KLF7, KLF9, KNOP1, LAMB1, LDB3, LGI4, LMCD1, LMTK1, LOC102724428, LPAR1, LRCH2, MAP1B, MATN3, MCF2L, MEF2A, MERTK, MMP28, MMRN2, MN1, MOCS1, MPPED2, MRAS, MRC1, MT1E, MT1M, MT2A, MYC, NCOA1, NEDD9, NFATC1, NFIA, NGFR, NNMT, NOSTRIN, NPDC1, NPR1, NR2F1, NRG2, NUDT16, NXN, ODC1, PAPSS2, PDE3B, PDE8B, PDE9A, PER1, PHC2, PIK3R3, PITPNC1, PKN3, PLA2G4A, PLA2G5, PLCG1, PLEKHA5, PLLP, PLPPR4, PODXL, PON2, PPARA, PPARGC1B, PRKAB1, PRKAR2B, PRKD1, PROSER2, PRR5, PRX, PTGER2, PTGS2, PTPN13, PTX3, PXYLP1, RAI2, RANBP3L, RAPGEF5, RASD1, RASIP1, RASSF1, RCC1, RNF115, RNF144B, RNF157, RPH3AL, RPS6KA2, RTL9, RUNX2, RUVBL1, S1PR1, SCGN, SCN7A, SEC14L1, SERPINB6, SHE, SLA, SLC19A3, SLC1A4, SLC2A3, SLC2A4, SLC35G2, SLC39A14, SLC48A1, SMAD9, SMAP2, SMIM3, SNAI2, SNAP47, SORBS2, SOX17, SPARCL1, SPATA6, SPTBN1, SPTLC2, SRGN, SRL, ST6GALNAC3, STX2, SULT1C4, SV2B, SYTL4, TACC1, TAL1, TAMALIN, TCF15, TCN2, TDRD10, TEK, TGFBR2, TIPARP, TIPE3, TJP2, TMEM100, TMEM132C, TMEM204, TMIGD3, TNFAIP3, TNFRSF10A, TOX2, TRNP1, TRPC3, TSC22D3, TSPAN14, TSPYL2, TXNIP, TYRO3, UST, VEGFA, VIPR1, WNK3, YPEL1, ZBTB16, ZBTB8A, ZHX3, ZNF189, ZNF366, ZNF704, ZNF774

Column: 41467_2021_22695_MOESM3_ESM.xlsx-membersOfModule_15-hsa-miR-146b-5p
Caption: Supplementary Data 28-74
Genes (250): ADA2, ADGRE1, ADGRE2, AIM2, AKAP5, ALDOC, ALPL, ANOS1, APOBEC3A, APOBEC3G, APOBEC3H, APOC1, APOL3, APOL6, AQP9, ARHGAP15, ARHGAP25, B2M, BATF2, BCL2A1, BIRC3, BTN2A2, BTN3A1, BTN3A3, C19orf38, CALHM6, CASP5, CCDC88B, CCL18, CCL2, CCL3, CCL4, CCL4L2, CCL5, CCL8, CCR2, CCRL2, CD1D, CD2, CD247, CD300E, CD300LF, CD3D, CD40, CD48, CD52, CD5L, CD72, CD74, CD83, CD96, CEACAM4, CFP, CIITA, CLEC10A, CLEC12A, CLEC4A, CLEC4E, CLEC7A, CMPK2, CST7, CTLA4, CTSW, CXCL10, CXCL11, CXCL12, CXCL9, CYTIP, DHX58, DOCK10, DTX3L, EPSTI1, EVI2B, FBP1, FBXO6, FCAR, FCGR3A, FCGR3B, FCMR, FCN1, FFAR2, FGL2, FGR, FPR2, FPR3, FYB1, GALM, GBP1, GBP4, GBP5, GCH1, GK, GLIPR2, GNGT2, GNLY, GPR65, GPRIN3, GZMA, GZMB, GZMH, GZMM, HERC6, HESX1, HLA-B, HLA-DMA, HLA-DMB, HLA-DOA, HLA-DPA1, HLA-DPB1, HLA-DQA1, HLA-DQA2, HLA-DQB1, HLA-DRA, HLA-DRB1, HLA-F, ICAM3, IFI35, IFI44, IFI44L, IFIH1, IFIT1, IFIT2, IFIT3, IFITM1, IKZF1, IL12RB1, IL15, IL18RAP, IL1B, IL1RN, IL21R, IL2RG, IL32, IL4I1, IL7R, IRAK2, IRF8, ISG15, ITGAE, ITGAL, ITGAX, JAML, KCNAB2, KLHDC7B, KLHL6, KLRB1, LILRA1, LILRA2, LILRA5, LILRA6, LILRB1, LILRB2, LILRB3, LPXN, LRG1, LRRK2, LST1, LTB, LYZ, MARCO, MEFV, MICB, MMP25, MNDA, MSR1, MT1F, MT1X, MX1, MX2, MYO1G, NCF1, NKG7, NLRC5, NLRP12, NMI, NOD2, OAS1, OAS2, OAS3, OASL, OSCAR, P2RY8, PARP12, PARP14, PARP9, PDCD1LG2, PHF11, PILRA, PIM2, PLAAT4, PLSCR1, PRDM1, PRF1, PRKCB, PSMB8, PSMB9, PTGER4, PTPN22, PTPRC, PTPRE, PYHIN1, RAC2, RASAL3, RGS1, RIGI, RNASE2, RSAD2, RTP4, S100A4, SAMD9, SAMD9L, SAMSN1, SCIMP, SCPEP1, SECTM1, SELL, SEMA4D, SERPINA1, SFT2D2, SIGLEC10, SIGLEC14, SLAMF6, SMCO4, SNX20, SORL1, SP100, SP110, SQOR, STAMBPL1, STAT1, STAT2, SYTL3, TAGAP, TAP1, TAP2, TASL, TBC1D10C, TLR8, TMEM71, TNF, TNFAIP6, TNFSF13B, TRIM21, TRIM69, TTC39C, UBE2L6, USP18, VENTX, XAF1, ZC3HAV1

Column: 41467_2021_22695_MOESM3_ESM.xlsx-membersOfModule_16-ENSG00000004142
Caption: Supplementary Data 28-74
Genes (254): AAAS, AAR2, ABT1, ACOT2, ACTR1A, ADCK2, ADIRF, ADPRHL1, ADPRS, AHI1, ALG13, ALG3, ALYREF, ANXA6, APEH, APEX2, APH1A, ARF3, ARFGAP2, ARL8A, ATG101, ATP6V0B, ATP6V0D1, BABAM1, BCL2L1, BLOC1S1, BRMS1, C19orf53, CAPS2, CASP9, CCDC7, CCNQ, CD2BP2, CHCHD2, CHTF8, CIAO2B, CIB2, CLPB, CLPTM1L, COA8, COX5B, COX8A, CREB3, CUTA, CYB561D2, CYC1, DCTN1, DDHD1, DDX41, DESI1, DHDDS, DMAC2, DNAJB12, DNAL4, DNASE1L1, DOLK, DOLPP1, DRAP1, ECE2, EDF1, EIF6, ELOF1, ELOVL1, EMC6, EMC8, ERCC3, ERI3, ETNK2, FADD, FAU, FBH1, FIS1, FKBP15, FLAD1, FOLR1, FXYD5, GEMIN7, GET3, GJB5, GMPPA, GNL1, GOLGA8N, GPATCH3, GPKOW, GSS, GSTK1, GSTP1, H2BC12L, HDDC3, HERC4, HMGCL, HSD17B8, IDH3B, INPP5K, INTS9, IPO9, ISG20L2, JTB, KCTD21, KCTD5, KIF22, KLHDC3, L3MBTL2, LAMTOR1, LAMTOR4, LSM4, MAF1, MARS1, MCRS1, MED11, MED29, MIEN1, MLF2, MPDU1, MRM3, MRPL43, MRPL54, MRPS18A, MRPS18B, MSRB1, MTA2, MTCH1, MTMR14, MUL1, MYBPH, MYDGF, NAA40, NABP2, NAGA, NAIF1, NAXE, NCBP2AS2, NDUFB11, NDUFS2, NDUFV3, NENF, NEU1, NKTR, NME6, NPIPA7, NR2C2AP, NUDCD3, OAZ2, OTUB1, P2RX4, P4HB, PARS2, PEF1, PEX5, PGAM5, PI4KB, PIH1D1, PKIG, PLIN3, PMF1, POFUT1, POLR2J, POP7, PPP1CA, PPP4C, PRDX5, PREB, PRKCZ, PRMT1, PRPF6, PSMB3, PSMC4, PSMD3, PSMD8, PTPA, PUF60, RAB1B, RAB35, RAB5C, RBM28, RCC1L, REV3L, RFXAP, RIC8A, RNF121, RNF135, RNF220, RNF25, RNPEP, RPL36, RPLP2, RPP25L, RRP7A, S100A9, SEC61A1, SEC61B, SF3B4, SHPK, SIL1, SLC25A11, SLC25A44, SLC35F6, SLC35H1, SLC39A1, SLC61A1, SMIM12, SNRPB, SNX17, SPRYD4, SSR4, STK16, SWI5, SZRD1, TAF10, TAGLN2, TARBP1, TCTA, TEX264, THOC5, TIMM17B, TIMM22, TIMM50, TINF2, TM9SF1, TMED1, TMEM101, TMEM182, TMEM185A, TMEM208, TNFRSF12A, TOMM40L, TPD52L2, TRIR, TRUB2, TULP3, TUSC2, TXLNA, TYW5, UBL7, UBXN1, UNC45A, UQCC4, UQCRC1, URM1, UROD, USP5, VPS4A, VPS72, WDR55, WDR83OS, WHR1, WIPI2, YIPF3, ZBTB25, ZC3H10, ZDHHC3, ZNF174, ZNF431, ZNF506

Column: 41467_2021_22695_MOESM3_ESM.xlsx-membersOfModule_17-hsa-miR-193a-5p
Caption: Supplementary Data 28-74
Genes (176): AADACL3, ACAN, ADAM28, ADAMDEC1, AHNAK2, AIF1L, AIFM3, AMZ1, ANKRD6, ANO9, ANXA8, ANXA8L1, AOC1, APOBR, ASAP3, ASCL2, ASPHD2, B3GNT7, BEAN1, BIRC7, C1orf105, CAPG, CBL, CD9, CELSR1, CHRM5, CHRNE, CILP, CITED2, CLDN19, CNTNAP3, COL12A1, COL17A1, COTL1, CRABP2, CRACDL, CXCR6, CYB5R2, DEPDC7, DEPTOR, DIO2, DNASE1L3, DOCK5, EFNA1, EGLN3, EHBP1, ENDOG, ERP27, EXTL1, EXTL3, FAM174B, FAM78A, FAT2, FBN1, FGFBP1, FHOD3, FN1, FOSL2, FZD8, GALNT6, GDPD3, GKN1, GLIPR1, GNB5, GPC4, GPR32, GPRC5A, GREB1L, GYS1, HAPLN3, HCAR1, HLA-G, HUNK, HYI, IL17RE, IL1R2, IL2RB, INAVA, ISM2, ITGB6, JPT1, KDELR3, KIF12, KIF3C, KLHL30, KRT14, KRT17, LAIR2, LAMA3, LAMB4, LAYN, LGALS3, LHX2, LHX4, LPAR2, LVRN, MAB21L4, MANEAL, MISP, MMP12, MYCL, MYOZ1, NKAIN4, NOG, NOS2, NOTUM, NUAK1, OXGR1, P3H1, PADI1, PATJ, PCSK6, PDIA5, PIPOX, PLA2G7, PLAC8, PMEPA1, POMC, PPFIBP2, PPP4R4, PRG2, PRR15, PRUNE2, PTGES, PTK2B, PYCR1, RASGRF1, RASGRF2, RBFOX2, REPS2, RHPN2, RTN4RL2, SACK1E, SCEL, SDS, SEMA5A, SERPINE2, SFN, SFRP1, SH3BP4, SH3PXD2B, SLC12A8, SLC17A8, SLC25A15, SLC27A1, SLC2A10, SLC2A5, SLC43A3, SLC4A7, SMAD3, SOX4, SPATA22, SPECC1, SPRR2G, SUGCT, SUN3, SYT8, TAC3, TAF5L, TCEA3, TCF7L2, TCP11L1, TEAD1, THRB, TIMP3, TLE6, TNFSF10, TNNI2, TRIM71, TRIO, TUBB2A, VIT, VSTM2L, VWCE, XCR1, ZDHHC9

Column: 41467_2021_22695_MOESM3_ESM.xlsx-membersOfModule_19-ENSG00000003756
Caption: Supplementary Data 28-74
Genes (189): AARS1, ABCF1, ACTR2, ADPRH, AHCYL1, APEX1, APLP2, APOBEC3B, ARL4C, ARMH3, ARPIN, ASAP1, ASXL2, ATP1A1, ATP5IF1, B4GALT1, BANF1, BARX2, BCL2L12, BRD3, CALCOCO1, CBY1, CDK11B, CEP104, CEP63, CHAMP1, CHMP2A, CISH, CNDP2, CRYZL1, CSF1R, CSGALNACT1, CTNNBL1, CTR9, DAB2, DDX42, DDX46, DHRS12, DIAPH1, DMAP1, DNAJC30, DPAGT1, DYNLL2, EDEM1, EEF2K, EIF2AK1, EIF3A, EIF4ENIF1, EIF5B, ELF1, EWSR1, EZHIP, FAM219B, FOXN3, FXR1, GAR1, GOLM1, GORASP2, GOSR1, GOSR2, HEXIM1, HIPK1, HK1, HMGXB4, HNRNPA0, HNRNPA1, HNRNPA2B1, HNRNPH3, HNRNPM, HNRNPU, HSPA5, IDS, IFNAR1, IK, INTS12, ITPRIP, LAMTOR5, LSM10, MAGOH, MAP2K1, MBTPS1, MED28, METTL3, MLST8, MON1B, MRFAP1, MRM2, MRPL15, MRPL22, MRPL34, MRPS6, MYD88, NAF1, NAP1L4, NCOA5, NELFCD, NFX1, NFXL1, NFYC, NOB1, NSDHL, NSFL1C, NUCLEOLIN, NUDC, NUMB, OARD1, OGDH, OGT, PAXIP1, PBDC1, PDRG1, PECAM1, PFDN2, PGD, PIGG, PITPNA, PLEKHG1, PNN, POC1A, POLR3A, POLR3B, POLR3K, PQBP1, PRDM2, PRKCSH, PSMC5, PSMD11, PSMD12, PTGES3, PTK2, PTPRA, PTRH2, RAC1, RALGAPB, RBM17, REXO4, RFT1, RINT1, RNF214, RPA1, RPL8, RPLP1, RPRD1B, RPS16, RPS21, RTF1, RTL8B, S100A10, SDHC, SEM1, SEPHS2, SF3A1, SH3KBP1, SIN3A, SMARCAL1, SMARCC1, SNRNP200, SNRPA1, SNRPF, SNX1, SPCS2, SPPL3, SRRM1, SRSF4, STMN1, TAF3, TARDBP, TENT4A, THAP8, TIMELESS, TMCC1, TMED9, TRAFD1, TRAPPC1, TSLIG3A, TSTD2, TXN2, UBE2I, UBE3B, UBQLN2, USP48, USP7, UTP3, VAMP8, VPS53, XPNPEP3, YARS1, ZC3H13, ZNF318

Column: 41467_2021_22695_MOESM3_ESM.xlsx-membersOfModule_20-ENSG00000005022
Caption: Supplementary Data 28-74
Genes (149): ADO, ADSL, ANAPC1, ANAPC15, ANP32A, AP3M1, ARID1B, ARL2BP, ATP5PF, ATP5PO, BAZ2A, BCCIP, BMS1, BRK1, C1QBP, CASP2, CFL1, CLCN6, CLEC1A, CMAS, COA7, CREM, CSTF3, CWC27, DDX10, DDX18, DDX21, DKC1, DLD, DNAAF2, DNAJB4, EARS2, EIF2B3, EIF3K, ELP1, ENDOD1, EPRS1, ESF1, EXD2, FARSB, FKBP3, FLCN, GART, GFM1, GLO1, GOT2, GPR27, GSPT1, GTF3C4, GTF3C6, GUCA1B, GYG1, HEATR1, HMGCS1, HNRNPAB, IARS1, IFT57, IKZF4, IPO5, IQCN, LARS1, LTV1, LYAR, MAK16, MBD6, METTL1, METTL2A, MGAT2, MPHOSPH10, MRPL3, MRPS5, MRTO4, MSMO1, MTPAP, MTRR, NAA15, NAT10, NCBP1, NCBP2, NCOA6, NDUFAF2, NDUFAF4, NIP7, NOC3L, NOL10, NOLC1, NOP14, NOP16, NOP58, NSMCE3, NSUN2, NUP35, OGFOD1, OLA1, PAK1IP1, PDCL3, PELO, PIGU, PLPBP, PNO1, PNP, PNPT1, POLR1B, PPA1, PSMA7, PUM3, PUS7, QTRT2, RBBP9, RHBDD1, RPP40, SERBP1, SHQ1, SNRNP40, SNRPD1, SP2, SRPRB, SSB, SUPT16H, TASOR2, TCEAL9, TIMM8A, TIMM8B, TIMM9, TPM3, TPM4, TSPAN3, TSR1, TTC27, UBE2F, UBE2N, UBR4, UBXN8, USP10, UTP15, UTP20, VDAC3, VKORC1L1, WDCP, WDR3, WDR75, XPO5, XTBD1, YBX1, YBX3, YWHAH, ZDHHC23, ZNF121, ZNF562

Column: 41467_2021_22695_MOESM3_ESM.xlsx-membersOfModule_21-hsa-miR-133a-3p
Caption: Supplementary Data 28-74
Genes (117): ACTA1, ACTA2, ACTB, ACTC1, ACTG2, ACTN1, ADAMTS8, AKAP12, ALDH1B1, ANKRD1, AOC3, ARSJ, BATF3, BCL6B, BMP6, C11orf96, C1orf198, C2CD4B, CASQ2, CCDC107, CCDC81, CCN2, CCN4, CDC42EP3, CDR2, CNN1, CNN2, COL8A1, CPNE5, CSPG5, CX3CL1, CXCL2, DES, EDIL3, EPPK1, FAS, FBXL22, FHL5, FILIP1, FILIP1L, FOSL1, GADD45B, GEM, GPC6, GPR176, GPR4, HACD1, HBEGF, HIC1, HSD17B6, HSPA2, HTR1B, ILK, INPP4B, ITGA7, ITIH3, KCNA5, KCNE4, KLF6, LASP1, LASP1NB, LMOD1, LPP, MEDAG, MICAL2, MPZL2, MXRA7, MYADM, MYH11, MYL9, NES, NEXN, NIBAN1, NR4A1, NR4A3, NUAK2, OSM, P2RX1, PALLD, PDLIM3, PPP1R12B, PRELP, PRSS35, PTGIS, RBKS, RCAN2, RGS2, RGS9, SACS, SAMD4A, SELENOM, SELP, SHROOM3, SMIM10, SPSB1, SRF, ST6GAL2, SULF1, SYNM, SYNPO2, TAGLN, TCEAL3, TENT5B, TGFB2, TGFB3, THBS1, TMEM131L, TPM1, TPM2, TRAF5, TSPAN2, TUBB6, VASP, VCL, WDR1, ZFP36, ZNF239

Column: 41467_2021_22695_MOESM3_ESM.xlsx-membersOfModule_22-hsa-miR-23a-3p
Caption: Supplementary Data 28-74
Genes (105): ABL2, ADNP, ANKRD17, ANP32B, ARID2, ATIC, ATOSA, BCL2L11, BICRAL, BIRC6, BOD1L1, BPTF, CDC16, CLASP1, DHX36, DROSHA, DTNBP1, EIF1, EPG5, ERC1, FAM120B, FUS, HEBP1, HIVEP1, HNRNPA3, HNRNPD, HNRNPUL2, ILKAP, INO80C, INO80D, KAT6B, KDM4C, KIF1B, LYST, MACF1, MAP1LC3B, MARF1, MAT2A, MBTD1, MBTPS2, MPHOSPH8, MYCBP2, MYO6, MYSM1, NAPEPLD, NCOR1, NEK9, NF1, NFAT5, NFYA, NIPBL, NSD1, PABIR2, PABPC1, PAN3, PCBP2, PDS5B, PITPNB, PPP1R21, PPTC7, PRKDC, PROSER1, PSME4, PTPN12, PUM2, QSER1, RAPH1, SEC63, SETD2, SMG1, SMG7, SON, SRP68, STX16, SYNE2, SYNRG, TAB2, TAF1, TERF2, TFCP2, TOP1, TRIP4, TSLIG3B, TUBGCP4, TUG1, UBN2, USP14, USP24, USP34, USP49, VAPB, VPS13B, VPS13C, WDFY3, WDR7, XPO7, ZC3H7A, ZFC3H1, ZKSCAN8, ZNF407, ZNF460, ZNF507, ZNF638, ZNF721, ZNF805
